Gene lists read by software from the paper's tables and supplementary files (Rummagene). Names were converted to human gene symbols, whatever the organism studied; row order is not kept.

Genes (40): CCL1, CCL11, CCL13, CCL15, CCL17, CCL19, CCL2, CCL20, CCL21, CCL22, CCL23, CCL24, CCL25, CCL26, CCL27, CCL3, CCL7, CCL8, CSF2, CX3CL1, CXCL1, CXCL10, CXCL11, CXCL12, CXCL13, CXCL16, CXCL2, CXCL5, CXCL6, CXCL8, CXCL9, IFNG, IL10, IL16, IL1B, IL2, IL4, IL6, MIF, TNF
Column: ijn-13-8297.nxml--Gene
Caption: gain insight into their functional activity and/or inflammatory potential. Of the multiple cytokines tested (**Table 1**)  Concentration of cytokine release from U937 macrophage cells on TiNano, TiPolished, and GlassSDIL1BIL2IL4IL6CXCL8IL10IL16CSF2IFNGMIFTNFACCL1CCL2CCL3CCL7CCL8CCL11CCL13CCL15CCL17CCL19CCL20CCL21CCL22CCL23CCL24CCL25CCL26CCL27CXCL1CXCL2CXCL5CXCL6CXCL9CXCL10CXCL11CXCL12CXCL13CXCL16CX3CL1

Paper: PMC6287524
